Gene lists read by software from the paper's tables and supplementary files (Rummagene). Names were converted to human gene symbols, whatever the organism studied; row order is not kept.

Genes (2482): AAMP, ABCA1, ABCA7, ABCB11, ABCB5, ABCC4, ABCG2, ABHD16A, ABHD16B, ABHD8, ABI3, ABL2, ABO, ACACA, ACAD10, ACAD9, ACHE, ACKR5, ACOXL, ACSL6, ACTA2, ACTC1, ACTL7A, ACTL9, ACTN1, ACTN3, ACTR1A, ACTRT2, ADA, ADAD1, ADAM15, ADAM28, ADAM29, ADAM30, ADAMTS10, ADAMTS14, ADAMTS16, ADAMTS7, ADAMTS9, ADAR, ADARB2, ADCY3, ADCY5, ADCY9, ADGB, ADGRB3, ADGRD1, ADGRL4, ADH1A, ADH1B, ADH1C, ADH4, ADH5, ADH6, ADH7, ADO, ADRA1B, ADRA1D, ADRM1, ADTRP, AFF1, AFF3, AFG1L, AFM, AFP, AGAP1, AGAP2, AGBL1, AGER, AGMO, AGPAT1, AHI1, AIF1, AIRE, AJAP1, AK3, AK8, AKAP12, AKAP6, AKAP7, ALAS1, ALB, ALDH2, ALDH7A1, ALDH9A1, ALKAL2, ALPK1, ALPK2, ALPK3, AMIGO3, ANAPC4, ANK1, ANK3, ANKFN1, ANKLE1, ANKRD11, ANKRD12, ANKRD16, ANKRD17, ANKRD27, ANKRD50, ANKRD55, ANKS1A, ANO2, ANO3, ANO5, ANO6, ANO7, ANP32A, ANP32B, ANTXR2, ANXA3, ANXA5, ANXA6, ANXA9, AOPEP, AP3S2, AP5B1, APEH, APLF, APOA1, APOA4, APOA5, APOB, APOBEC3A, APOBEC4, APOC1, APOC3, APOE, APOL1, APOL2, APOL4, APOM, AQP1, AQP12B, AQP4, ARAP1, ARAP3, ARF5, ARFRP1, ARG1, ARHGAP20, ARHGAP23, ARHGAP27, ARHGAP31, ARHGAP42, ARHGAP45, ARHGEF10, ARHGEF37, ARHGEF5, ARID1B, ARID5B, ARL11, ARL14, ARL15, ARL3, ARL8B, ARMC2, ARMS2, ARNT, ARNT2, ARRDC4, ARSB, AS3MT, ASAH1, ASAP1, ASB3, ASCL2, ASIC2, ASIP, ASTN2, ASZ1, ATE1, ATF6B, ATF7, ATG16L1, ATG4B, ATG5, ATM, ATP2B1, ATP2C2, ATP5MC1, ATP6V1A, ATP9B, ATXN1, ATXN2, ATXN7L1, AUTS2, B3GLCT, B3GNT2, B4GALNT2, B4GALT6, B4GAT1, BABAM1, BACH1, BACH2, BAG3, BAG6, BAK1, BANK1, BAP1, BARD1, BARX2, BATF, BBS1, BCAP29, BCDIN3D, BCL10, BCL11A, BCL2, BCL2L11, BCL3, BDNF, BEGAIN, BET1L, BICC1, BIK, BIN1, BIRC2, BIRC3, BLK, BLTP1, BLTP3A, BMP2, BMP3, BMP4, BNC2, BOC, BOD1, BOK, BOLL, BORCS7, BPIFA2, BPIFA3, BPIFB4, BPTF, BRAP, BRCA2, BRD1, BRD2, BRINP1, BRINP2, BRINP3, BRMS1, BSN, BSND, BST1, BTBD16, BTBD9, BTD, BTG4, BTN2A2, BTN3A1, BTN3A2, BTNL2, BUD13, C10orf88, C10orf95, C11orf71, C11orf86, C12orf43, C14orf119, C14orf39, C17orf67, C17orf78, C19orf12, C1D, C1QTNF6, C1QTNF9B, C1orf141, C1orf174, C1orf53, C1orf94, C2, C2CD4A, C2CD4B, C2orf15, C3, C4A, C4B, C5, C6orf120, C6orf15, C9orf72, CA11, CA8, CABIN1, CABLES2, CACNA1C, CACNA1D, CACNA2D1, CACNB2, CACNB3, CADM2, CALCOCO1, CALCRL, CALML4, CALN1, CAMK1D, CAMK1G, CAMK2B, CAMSAP2, CAPSL, CARD11, CARD9, CASP10, CASP7, CASP8, CAST, CASZ1, CAV1, CAV2, CAVIN1, CBLB, CBLN2, CBLN4, CBX6, CBX7, CCDC170, CCDC68, CCDC71L, CCDC77, CCDC80, CCDC87, CCDC88B, CCDC88C, CCDC91, CCHCR1, CCL1, CCL11, CCL13, CCL2, CCL21, CCL7, CCL8, CCN4, CCND1, CCND2, CCNE1, CCNH, CCNY, CCR1, CCR2, CCR3, CCR4, CCR5, CCR6, CCR7, CCR9, CCRL2, CCS, CD19, CD200R1L, CD226, CD244, CD247, CD248, CD28, CD2AP, CD33, CD34, CD38, CD40, CD44, CD46, CD5, CD58, CD6, CD69, CD80, CD83, CD86, CDC123, CDC25B, CDC37, CDC5L, CDCA7, CDH1, CDH10, CDH12, CDH13, CDH22, CDH23, CDH3, CDH4, CDH9, CDK10, CDK2, CDK6, CDKAL1, CDKN1B, CDKN2A, CDKN2AIP, CDKN2B, CDYL2, CEACAM16, CEACAM21, CEBPA, CEBPE, CELSR2, CENPF, CENPO, CENPU, CENPV, CENPW, CEP250, CEP43, CEP57L1, CEP72, CEP85L, CERS2, CETP, CFAP299, CFAP43, CFAP44, CFB, CFH, CFHR1, CFHR4, CFHR5, CFI, CFL1, CHD7, CHD9, CHDH, CHEK2, CHMP4C, CHRM3, CHRNA3, CHRNA4, CHRNA5, CHRNA9, CHRNB3, CHRNB4, CHRNG, CHST12, CHST8, CHST9, CIITA, CIMAP1A, CIMAP1B, CKS1B, CLC, CLDN11, CLDN24, CLEC16A, CLEC2D, CLIC5, CLN3, CLN6, CLNK, CLPTM1L, CLU, CMC1, CMIP, CMTM8, CNDP2, CNIH2, CNKSR3, CNNM2, CNNM4, CNPY1, CNTLN, CNTN4, CNTN5, COBL, COG6, COL10A1, COL11A1, COL25A1, COL27A1, COL4A1, COL4A2, COL6A3, COL8A1, COLEC10, COLEC12, COPB2, CORO2B, COX11, COX18, COX7B2, CPAMD8, CPEB1, CPEB4, CPNE4, CPQ, CPS1, CPT2, CR1, CR2, CRACDL, CRB1, CRBN, CRCT1, CREB5, CREBL2, CREM, CRHR1, CROCC, CRP, CRYGC, CSF1, CSF2, CSF2RB, CSGALNACT1, CSMD1, CSMD2, CSNK1A1, CSNK1G3, CTBP2, CTCFL, CTDP1, CTLA4, CTNNA2, CTNNA3, CTRB1, CTRB2, CTSB, CTSF, CTSH, CTSK, CUEDC2, CUL2, CUX2, CWC22, CXCL12, CXCR1, CXCR2, CXCR4, CXCR5, CXXC1, CYCS, CYLC2, CYLD, CYP17A1, CYP1A1, CYP1A2, CYP21A2, CYP24A1, CYP26A1, CYP27B1, CYP27C1, CYP2A6, CYP2C19, CYS1, DAB2, DAB2IP, DAP, DAPK3, DBP, DCAF6, DCBLD1, DCBLD2, DCD, DCDC2C, DCHS2, DCLK2, DCLRE1B, DCPH1, DCST1, DCST2, DCSTAMP, DDA1, DDAH1, DDC, DDHD1, DDR1, DDX1, DDX23, DDX39B, DDX52, DDX6, DEMA1, DENND1A, DENND1B, DGKA, DGKB, DGKD, DGKG, DGKH, DGKI, DGKQ, DGUOK, DHRS7, DHX35, DIO1, DIO2, DIO3, DIPK1A, DISC1, DKKL1, DLD, DLK1, DLL1, DLX1, DLX2, DMAC2, DMP1, DMRT1, DMRT3, DMRTA1, DNAH1, DNAH11, DNAH2, DNAH5, DNAJC1, DNAJC27, DNAJC5, DNM1, DNMT3A, DOK6, DOT1L, DPF1, DPM3, DPP10, DPP3, DPP6, DPYD, DRAM1, DSC1, DSEL, DSG1, DSPP, DSTN, DTNB, DTYMK, DUSP14, DUSP22, DXO, DYM, DYNLRB2, DYNLT2, EBF1, EBF2, ECEL1, ECHDC1, EDAR, EDC4, EDIL3, EDN3, EDNRA, EEF1A2, EEFSEC, EFEMP1, EFNA1, EFNA3, EFNA4, EFR3B, EGFL8, EGLN2, EGR2, EHBP1, EIF2S2, EIF3C, EIF4B, EIF5B, ELL, ELMO1, ELOVL5, EMID1, EML6, EMP1, EMSY, EN2, ENOX1, ENTPD6, ENTR1, EOMES, EP300, EPAS1, EPB41L2, EPHA1, EPN1, EPS15, EPS15L1, EPS8L3, ERAP1, ERAP2, ERBB3, ERBB4, ERCC4, ERICH1, ERO1A, ERRFI1, ESR1, ESRRA, ESRRB, ESRRG, ESYT1, ETAA1, ETS1, ETV5, EVI5, EWSR1, EXOC2, EXOC3, EXOC3L4, EXOC4, EXOC5, EXOC6, EXTL2, EYS, F3, FABP12, FABP3, FABP4, FABP5, FADS1, FAH, FAM107A, FAM120B, FAM13A, FAM167A, FAM174A, FAM204A, FAM47E, FANCL, FAP, FARP1, FARP2, FARS2, FAS, FASLG, FAT1, FAT3, FBH1, FBN1, FBN2, FBXL15, FBXL17, FBXL19, FBXL20, FBXO11, FBXO48, FBXO5, FBXO8, FCGR2A, FCGR2B, FCGR2C, FCHSD2, FCRL3, FDFT1, FEM1B, FER1L5, FERMT2, FES, FEZ1, FGF10, FGF12, FGF19, FGF21, FGF23, FGF3, FGF4, FGF6, FGFR2, FGFR3, FGG, FHAD1, FHL5, FIGNL1, FILIP1L, FITM2, FKBPL, FKRP, FLACC1, FLAD1, FLG, FLG2, FLI1, FLT1, FMN1, FMN2, FN1, FNDC1, FNDC11, FOSL2, FOXD1, FOXE1, FOXF1, FOXF2, FOXL1, FOXO3, FOXO6, FOXP1, FOXP2, FOXP4, FOXQ1, FRG1, FRK, FRMD4A, FRMD4B, FSCN3, FSHR, FSTL4, FTCDNL1, FTO, FURIN, FUT1, FUT2, FUT9, FXR1, G6PC2, GAB1, GAB2, GABBR1, GAK, GAL3ST3, GALC, GALNT17, GALNT18, GALNT2, GALR1, GARNL3, GART, GAS2L3, GATA3, GATA5, GATD3, GBA1, GCC1, GCH1, GCK, GCKR, GDF7, GDI2, GEMIN4, GGCX, GGT5, GHR, GIP, GIPC2, GIPR, GJA1, GJD2, GKN1, GKN2, GLB1, GLI2, GLI3, GLIS3, GLOD4, GLRX3, GLT6D1, GLT8D1, GLYCTK, GMEB2, GMPPB, GMPR, GNA12, GNAS, GNAT2, GNGT2, GNL3, GNPDA2, GNPNAT1, GOLGA8B, GOT1, GP2, GPATCH2L, GPC6, GPD1L, GPR137C, GPR139, GPR179, GPR19, GPR20, GPR26, GPR35, GPR45, GPR65, GPRC5B, GPRC6A, GPRIN3, GPSM3, GPX1, GPX4, GRAMD1B, GRB10, GRB14, GREB1, GREM1, GRHL1, GRHL3, GRIA4, GRIK1, GRIK4, GRIN2A, GRIN2B, GRK5, GRM5, GRM7, GSDMA, GSDMB, GSDMC, GTF2A1L, GUCY1A1, GYPA, GZMB, H2AC11, H2BC11, HABP2, HACE1, HAPLN1, HAUS1, HBB, HBS1L, HCN1, HDAC9, HDGFL1, HDLBP, HECTD4, HELZ2, HEMGN, HERC2, HERPUD1, HFE, HHAT, HHEX, HHIP, HHIPL1, HIC2, HIF1AN, HIGD1C, HIP1, HIVEP1, HLA-A, HLA-B, HLA-C, HLA-DOA, HLA-DOB, HLA-DPA1, HLA-DPB1, HLA-DQA1, HLA-DQA2, HLA-DQB1, HLA-DQB2, HLA-DRA, HLA-DRB1, HLA-DRB5, HLA-F, HLA-G, HMG20A, HMGA2, HNF1A, HNF1B, HNF4A, HNF4G, HNRNPF, HOXA13, HOXB13, HOXB5, HOXD1, HOXD3, HPSE2, HRH3, HRK, HS3ST2, HS3ST3A1, HS6ST3, HSD17B12, HSPA6, HTR1B, HTRA1, HUNK, HYCC1, HYKK, IBSP, IBTK, ICAM1, ICAM3, ICOS, ICOSLG, ID4, IDE, IER3, IER3IP1, IFIH1, IFNAR1, IFNAR2, IFNG, IFNGR2, IFNK, IFNLR1, IFT88, IGF1, IGF2, IGF2BP1, IGF2BP2, IGFBP1, IGFBP2, IGFBP3, IGFBP7, IKZF1, IKZF3, IKZF4, IL10, IL10RB, IL12A, IL12B, IL12RB2, IL13, IL17D, IL17REL, IL18R1, IL18RAP, IL19, IL1R1, IL1R2, IL1RAP, IL2, IL20RA, IL21, IL22, IL22RA2, IL23A, IL23R, IL25, IL26, IL27, IL2RA, IL2RB, IL3, IL31RA, IL33, IL33R, IL36R, IL6R, IL6ST, IL7, IL7R, ILDR1, ILF2, IMPA1, IMPG1, INA, INAVA, INHBA, INHBB, INMT, INO80D, INPP4B, INPP5D, INPP5E, INS, INSL4, INSL6, INSR, INTS10, IPMK, IRAG1, IREB2, IRF1, IRF4, IRF5, IRF6, IRF8, IRGM, IRS1, IRX1, IRX2, IRX4, ISM1, ISX, ISYNA1, ITGA11, ITGA4, ITGA6, ITGA8, ITGAE, ITGAL, ITGAM, ITGAX, ITGB6, ITIH1, ITIH3, ITIH4, ITLN1, ITPK1, ITPR1, ITPR2, ITPR3, IYD, IZUMO1, JAK2, JAZF1, JCAD, JDP2, JRKL, KANK1, KANSL1, KBTBD8, KCNA1, KCNA3, KCNA5, KCNB2, KCNE2, KCNE4, KCNG2, KCNH5, KCNH7, KCNJ11, KCNJ2, KCNK10, KCNK16, KCNK17, KCNK5, KCNMA1, KCNMB2, KCNN2, KCNN3, KCNN4, KCNQ1, KCNQ5, KCNS3, KCNT2, KCNV2, KCP, KCTD15, KIAA0513, KIAA1217, KIF11, KIF12, KIF1B, KIF21B, KIF3A, KIF5A, KIFAP3, KLC2, KLF10, KLF11, KLF12, KLF14, KLF4, KLF5, KLF6, KLK2, KLK3, KLRC4, KPNA7, KPNB1, KRT78, KRT8, KRT85, KSR1, KSR2, LACC1, LAMA1, LAMA2, LAMA3, LAMA5, LAMB1, LAMC2, LAMP3, LARGE1, LARP4B, LAT, LCE3A, LCE3D, LCE3E, LCOR, LDAH, LDLR, LEF1, LEMD2, LENEP, LEPR, LEPROTL1, LGALS9, LGR5, LGR6, LHCGR, LHFPL3, LIF, LILRA3, LIME1, LIN28B, LINGO2, LIPA, LIPC, LIPT1, LMAN2L, LMO1, LMO7, LMTK2, LONRF2, LOXL1, LPA, LPAR3, LPIN2, LPL, LPP, LRAT, LRATD1, LRATD2, LRFN4, LRIG1, LRP1, LRP12, LRRC18, LRRC32, LRRC3C, LRRC4C, LRRK2, LRRN1, LRRN2, LRTM1, LSM1, LSM6, LSP1, LST1, LTA, LTB, LTBR, LTF, LTO1, LUZP2, LY75, LYG1, LYG2, LYPD5, LYPLAL1, LYSMD4, LYZL2, LZTS1, MACIR, MACROD2, MACROH2A1, MAD1L1, MAF, MAGI2, MALT1, MAML2, MAMSTR, MAN2A2, MANBA, MAP1B, MAP1LC3B2, MAP2K5, MAP3K1, MAP3K14, MAP3K7, MAP3K9, MAPK1, MAPKAPK2, MAPT, MARCHF1, MARCHF4, MARK1, MAST4, MATN1, MBD1, MBIP, MBL2, MBP, MC1R, MC4R, MCCC1, MCCD1, MCF2L, MCL1, MCTP2, MCUB, MCUR1, MDFI, MDFIC, MDM4, MECOM, MED24, MED30, MEF2D, MEIS1, MEPE, MERTK, METAP1D, METTL1, METTL4, MGAT4A, MIA, MIA3, MICA, MICB, MINDY4, MIPEP, MIS18A, MITD1, MLANA, MLLT10, MLN, MLPH, MLX, MMADHC, MMEL1, MMP10, MMP12, MMP16, MMP17, MMP20, MMP24, MMP27, MMP3, MMP7, MMP8, MMRN1, MOAP1, MOB3B, MOBP, MOG, MORF4L1, MORN2, MOV10, MPC2, MPDU1, MPHOSPH9, MPPED2, MPV17L2, MRAS, MREG, MRGPRE, MRM2, MRM3, MRPL11, MRPL14, MRPL30, MRPL37, MRPL45, MRPS22, MRPS23, MRPS30, MRPS6, MRPS9, MRTFA, MS4A4A, MS4A4E, MS4A6A, MSC, MSH5, MSI2, MSMB, MSRA, MST1, MSX1, MTAP, MTDH, MTF1, MTG2, MTHFD1L, MTMR3, MTMR7, MTNR1A, MTNR1B, MTRF1L, MUC1, MUC15, MUC19, MUC21, MUC22, MUS81, MUSTN1, MX2, MYB, MYC, MYEOV, MYH14, MYH3, MYH9, MYL2, MYLIP, MYNN, MYO10, MYO16, MYO1D, MYRIP, MYT1L, N4BP2L1, N4BP2L2, NAA25, NAA50, NAALADL2, NAB1, NAT1, NAT2, NAXE, NBPF14, NCAM2, NCAN, NCBP1, NCF4, NCKAP5, NCOA1, NCOA5, NCR3, NDFIP1, NDFIP2, NEBL, NECTIN2, NEDD4, NEGR1, NEK4, NELFE, NELL1, NFASC, NFIA, NFIB, NFKB1, NFKBIA, NFKBIE, NFKBIL1, NFKBIZ, NGF, NGFR, NINJ1, NINJ2, NISCH, NKAIN1, NKAIN2, NKAPL, NKD1, NKX2-1, NKX2-3, NKX3-1, NLRP1, NLRP10, NLRP11, NLRP9, NMRK2, NNMT, NOA1, NOBOX, NOD2, NOG, NOS2, NOTCH2, NOTCH4, NOX3, NOX4, NPAS2, NPAS3, NPAS4, NPC1, NPHP3, NPR3, NR1H3, NR1H4, NR2F2, NR3C1, NR4A3, NR5A2, NRBP1, NRG1, NRGN, NRIP1, NRP1, NRP2, NRXN3, NSD1, NSD3, NSF, NT5C1A, NT5C1B, NT5C2, NT5DC1, NT5DC2, NT5DC3, NTM, NTN4, NTN5, NTNG2, NUCKS1, NUCLEOLIN, NUDT1, NUDT19, NUMBL, NUP205, NUPR1, NXN, NXPE1, NXPE4, NXPH1, NYAP2, OAS1, OAS3, OASL, OLFM4, OLIG3, OPA1, OPTN, OR10A3, OR12D2, OR12D3, OR13C3, OR13C8, OR1D2, OR1G1, OR2C3, OR4A15, OR4C3, OR4S1, OR51F1, OR51V1, OR52D1, OR5AL1, OR8U8, ORM1, ORMDL3, OSBPL1A, OSBPL2, OSGIN2, OSR1, OTUD1, OTUD3, OTX1, OVOL1, P2RY2, P4HA2, PA2G4, PACS1, PADI4, PAH, PALB2, PALD1, PAM, PAPOLG, PAPPA, PARD3, PARD3B, PARK7, PARP1, PARP8, PAX2, PAX4, PAX5, PAX9, PBRM1, PBX2, PBXIP1, PC, PCBD1, PCCA, PCDH1, PCDH18, PCDH20, PCDH7, PCDH9, PCF11, PCK1, PCMTD1, PCNX1, PCNX2, PCSK9, PDCD5, PDE10A, PDE1C, PDE2A, PDE4A, PDE4B, PDE4D, PDE7B, PDE8B, PDGFB, PDGFD, PDHX, PDLIM4, PDLIM5, PDZD2, PECAM1, PECR, PELI1, PELI3, PEMT, PEPD, PER3, PEX10, PEX13, PEX14, PEX5L, PFDN4, PFKL, PFKP, PGD, PGM1, PHACTR1, PHB1, PHF10, PHF19, PHF20, PHF7, PHLDB1, PHOSPHO1, PHRF1, PHTF1, PHTF2, PIAS1, PICALM, PIEZO2, PIGL, PIGQ, PIGU, PIK3C2A, PIK3C2B, PIK3CG, PIM3, PINX1, PIP4K2C, PITPNB, PITX2, PKD2, PKIA, PKNOX2, PKP1, PLA2G12A, PLA2G2E, PLA2G4A, PLA2G6, PLA2R1, PLCB2, PLCE1, PLCH2, PLCL1, PLCL2, PLD4, PLEK, PLEKHA1, PLEKHA6, PLEKHA7, PLEKHG1, PLPP3, PLS1, PLSCR5, PM20D1, PMAIP1, PMEL, PML, PMP2, PMVK, PNMT, PNPT1, POC5, POGLUT1, POLQ, POLR1H, POLR2B, POLR3B, POM121L2, POMC, POSTN, POU2AF1, POU3F1, POU4F3, POU5F1B, PPARG, PPDPF, PPM1A, PPM1F, PPM1G, PPM1L, PPM1M, PPP1R14A, PPP1R15B, PPP1R37, PPP1R3B, PPP2R2B, PPP2R5C, PPP4R3B, PPP5C, PPT2, PRAC1, PRC1, PRDM1, PRDM15, PRDM16, PRDX5, PREP, PRF1, PRG2, PRG3, PRKAA1, PRKCB, PRKCD, PRKCH, PRKCQ, PRKD2, PRKG1, PRKN, PRL, PRLHR, PRM1, PRM2, PRM3, PRMT6, PRND, PRNP, PROCR, PROM1, PRORP, PRPF6, PRPH, PRR14, PRRC2A, PRRC2C, PRRT1, PRSS1, PRSS16, PRSS2, PRSS3, PRSS53, PRSS56, PRXL2B, PSCA, PSD, PSD3, PSMA1, PSMA4, PSMA6, PSMB1, PSMB10, PSMB9, PSMC6, PSMD6, PSMG1, PSMG2, PSORS1C1, PSORS1C2, PSRC1, PSTK, PTBP2, PTER, PTGER4, PTGES3, PTGFR, PTHLH, PTK6, PTPN11, PTPN13, PTPN2, PTPN22, PTPN7, PTPRD, PTPRG, PTPRJ, PTPRK, PTPRR, PTPRU, PTRHD1, PTTG1, PUM3, PUS10, PVR, PXK, PYDC2, PYGL, PYGO2, PYHIN1, R3HDML, RAB1B, RAB29, RAB30, RAB32, RAB3C, RAB40C, RAB4B, RAB5B, RABEP2, RABGAP1L, RAC2, RAD23B, RAD51B, RAI1, RALY, RAN, RANBP6, RANBP9, RAP1A, RARB, RASA1, RASD1, RASGEF1A, RASGEF1B, RASGRF1, RASGRP1, RASGRP3, RASIP1, RASSF6, RBBP8, RBBP8NL, RBFOX1, RBM14, RBM17, RBM38, RBM4, RBM43, RBM45, RBM4B, RBMS1, RBMS3, RBPJ, RBX1, RCBTB1, RCE1, RDH10, RDH14, RDH16, RDH5, REEP5, REL, RELN, RERE, REST, REV1, REV3L, REXO2, RFC3, RFPL4A, RFT1, RFTN1, RFTN2, RFX6, RFX7, RGCC, RGL1, RGPD4, RGS1, RGS14, RGS17, RGS18, RGS21, RGS6, RGS9BP, RHBDD3, RHOB, RHOH, RHOU, RIC8A, RIF1, RIN1, RIN3, RIPK2, RIT2, RMI2, RMND1, RNASE2, RNASEL, RNASET2, RND1, RND3, RNF114, RNF144A, RNF144B, RNF146, RNF181, RNF182, RNF186, RNF39, RNF5, RNFT2, RNLS, RORA, RORB, ROS1, RP1, RPGRIP1L, RPH3AL, RPL18, RPL27A, RPL41, RPL5, RPL6, RPL7, RPLP1, RPS21, RPS26, RPS6KA4, RPS6KB1, RPTOR, RRAS2, RRBP1, RREB1, RRM2, RSBN1, RSPO3, RSU1, RTEL1, RTKN2, RTL1, RTN4, RTN4RL2, RUNX1, RUNX3, RYBP, RYR2, SACK1E, SACK1F, SACS, SAE1, SAG, SALL3, SAMD10, SAMD12, SAMD5, SANBR, SASH1, SATB2, SBNO2, SBSPON, SCAMP3, SCARA3, SCARB1, SCARB2, SCHIP1, SCN10A, SCN11A, SCN1A, SCN3B, SCN7A, SCNN1A, SCO1, SCO2, SCPEP1, SCYL2, SDC4, SDCCAG8, SDHAF4, SDK2, SEC11C, SEC16A, SEC16B, SELL, SEMA3G, SEMA4F, SEMA5B, SEMA6A, SEMA6D, SERBP1, SERINC2, SERINC3, SERP2, SESN1, SESN3, SESTD1, SETDB1, SEZ6L, SEZ6L2, SF3B2, SFMBT1, SFMBT2, SFPQ, SFXN2, SGCD, SGCG, SH2B1, SH2B3, SH3GL2, SHC1, SHISA6, SHTN1, SIAE, SIDT1, SIRPG, SIRT3, SIX1, SIX6, SKA1, SKAP1, SKAP2, SKIC2, SKIDA1, SKIL, SKOR1, SLA, SLAIN2, SLAMF6, SLBP, SLC10A2, SLC10A4, SLC10A5, SLC11A1, SLC14A1, SLC15A2, SLC15A4, SLC16A8, SLC17A1, SLC17A3, SLC17A4, SLC17A8, SLC1A1, SLC1A2, SLC1A5, SLC1A7, SLC22A1, SLC22A2, SLC22A23, SLC22A3, SLC22A4, SLC22A5, SLC24A2, SLC25A21, SLC25A33, SLC25A46, SLC26A3, SLC26A7, SLC28A1, SLC29A2, SLC29A3, SLC2A13, SLC2A4RG, SLC2A9, SLC30A7, SLC30A8, SLC35D1, SLC35F4, SLC39A11, SLC39A12, SLC39A8, SLC41A1, SLC43A3, SLC44A3, SLC45A2, SLC45A3, SLC45A4, SLC4A7, SLC50A1, SLC5A3, SLC68A1, SLC6A15, SLC7A10, SLC8A1, SLC9A3, SLC9A4, SLC9A8, SLCO3A1, SLCO6A1, SLK, SMAD3, SMAD7, SMARCA4, SMARCE1, SMG6, SMG9, SMIM19, SMIM20, SMIM3, SMOX, SMURF1, SMYD3, SNAI1, SNAPC4, SNCA, SND1, SNF8, SNRNP40, SNTB1, SNX16, SNX19, SNX20, SNX24, SNX32, SNX7, SNX8, SOCS1, SOCS6, SOCS7, SOD1, SOD2, SOD3, SORBS1, SORCS1, SORL1, SORT1, SOX15, SOX17, SOX4, SOX5, SOX8, SOX9, SP110, SP140, SP8, SPA17, SPATA2, SPATA31F1, SPCS1, SPEF2, SPHK2, SPIB, SPICE1, SPMIP7, SPON1, SPOP, SPP1, SPP2, SPPL2C, SPRED1, SPRED2, SPRY2, SPSB1, SPSB4, SPTBN1, SPTBN2, SQOR, SRBD1, SREBF1, SRMS, SRR, SSBP4, SSPN, SSTR3, SSTR5, SSX2IP, ST18, ST3GAL4, ST6GAL1, ST6GALNAC3, STAB1, STARD13, STAT2, STAT3, STAT4, STBD1, STC1, STC2, STIMATE, STK10, STK25, STK36, STMN2, STMN3, STN1, STOX1, STRN4, STT3A, STX17, STX18, STXBP4, STYX, SUFU, SUGCT, SUOX, SUPT3H, SUSD2, SUV39H2, SV2C, SVEP1, SYK, SYN2, SYN3, SYNE1, SYNRG, SYS1, SYT12, SYT4, TAAR6, TAB1, TAB2, TACC3, TADA2A, TAF1B, TAFA5, TAGAP, TANK, TBC1D1, TBC1D3, TBC1D3F, TBC1D7, TBC1D8, TBCE, TBKBP1, TBL1XR1, TBP, TBX21, TBX3, TBX5, TBXAS1, TCERG1, TCERG1L, TCF21, TCF4, TCF7, TCF7L2, TCP11L2, TDRD9, TDRP, TEC, TECRL, TEF, TENM2, TENM4, TENT5A, TERF1, TERT, TET2, TET3, TEX47, TF, TFAM, TFAP2B, TFCP2L1, TFEB, TFF1, TFF2, TFPI, TFRC, TG, TGFB1, TGFBR1, TGFBR2, TGFBR3, TGM5, TH, THADA, THAP4, THEMIS, THOC1, THSD7A, TIAM1, TICAM1, TIGAR, TIMMDC1, TIMP3, TIPARP, TJP2, TLCD3A, TLE4, TLL1, TLL2, TLR4, TLR9, TMC2, TMCO1, TMCO5A, TMEM106B, TMEM108, TMEM123, TMEM129, TMEM151A, TMEM161B, TMEM163, TMEM17, TMEM174, TMEM175, TMEM18, TMEM182, TMEM232, TMEM258, TMEM268, TMEM39A, TMEM45B, TMEM50B, TMEM51, TMEM68, TMOD1, TMX3, TNF, TNFAIP2, TNFAIP3, TNFAIP6, TNFRSF10A, TNFRSF11A, TNFRSF11B, TNFRSF14, TNFRSF19, TNFRSF1A, TNFRSF21, TNFRSF6B, TNFRSF9, TNFSF11, TNFSF13, TNFSF14, TNFSF15, TNFSF18, TNFSF4, TNFSF8, TNIP1, TNKS, TNNC1, TNNI3K, TNNT3, TNP1, TNP2, TNPO3, TNRC6B, TNS2, TNXB, TOB2, TOMM40, TOP6BL, TOX, TOX2, TOX3, TP53INP1, TP63, TPD52L2, TPPP, TRA, TRAF1, TRAF3IP2, TRAFD1, TRAM1L1, TRANK1, TREH, TRIB1, TRIB2, TRIM26, TRIM32, TRIM66, TRIM8, TRMO, TRMT9B, TRPC4, TRPM8, TSBP1, TSC1, TSGA10, TSHR, TSLP, TSPAN18, TSPAN2, TSPAN32, TSPAN33, TSPAN8, TSPYL5, TSTD2, TTC28, TTC29, TTC32, TTC34, TTLL4, TTLL7, TTYH3, TUBA1C, TWF2, TWIST1, TWSG1, TXK, TXNDC16, TXNDC9, TXNRD2, TYK2, TYR, UACA, UBA7, UBASH3A, UBD, UBE2D1, UBE2E3, UBE2L3, UBE2T, UBE2Z, UBE4B, UBLCP1, UBQLN3, UCKL1, UCN, UFL1, UGT3A1, ULBP3, ULK4, UMOD, UNC13A, UNC5B, UQCC1, USF3, USP12, USP25, USP31, USP34, USP38, USP40, USP44, UST, UTP25, VAMP3, VAMP5, VAMP8, VAT1L, VAV2, VAV3, VAX1, VCAM1, VDAC1, VEGFA, VEZT, VIL1, VIPR2, VLDLR, VPS13C, VPS26A, VPS53, VRK1, VRK2, VTI1A, VWA8, WAPL, WASL, WBP1L, WDFY4, WDR12, WDR27, WDR35, WDR82, WFS1, WHR1, WHRN, WNK1, WNT3, WNT4, WNT5A, WSB1, WSCD1, WWOX, XIRP2, XPA, XXYLT1, YAP1, YDJC, YIF1A, YKT6, ZBED3, ZBTB10, ZBTB17, ZBTB2, ZBTB20, ZBTB38, ZBTB40, ZBTB46, ZBTB7B, ZC3H10, ZC3H7B, ZC3HC1, ZCCHC17, ZDHHC21, ZDHHC24, ZDHHC6, ZEB2, ZFAND1, ZFAND3, ZFAND6, ZFHX3, ZFP36L1, ZFP36L2, ZFP64, ZFP90, ZFPM2, ZGPAT, ZHX2, ZIC2, ZMAT4, ZMIZ1, ZMYM4, ZNF142, ZNF184, ZNF230, ZNF248, ZNF283, ZNF300, ZNF365, ZNF385B, ZNF385D, ZNF433, ZNF438, ZNF490, ZNF512B, ZNF516, ZNF592, ZNF646, ZNF652, ZNF665, ZNF689, ZNF746, ZNF774, ZNF800, ZNF804A, ZNF804B, ZNF827, ZNF831, ZNF98, ZPBP, ZPBP2, ZPLD1, ZPR1, ZSWIM6, ZZZ3
Column: pcbi.1004259.s017.txt--gene_code
Caption: of processed associations were created: high-confidence primary, high-confidence secondary, low-confidence primary, and low-confidence secondary (**S5 Data**)  Gene-disease associations.All gene-disease associations extracted from the GWAS catalog for the four categories of association.(TXT)  Click here for additional data file

Paper: PMC4497619 (part 2 of 3)
